Source: Rummagene, which extracts columns of genes from supplementary tables. Genes are given as human symbols even where the study used another organism, and not in the table's order.

Genes (6): IL10 BDNF IL6 HGF HPRT1 GDNF
Column: 13287_2021_2315_MOESM3_ESM.docx-0-Gene
Caption: reagent (TRIzol™, Invitrogen, São Paulo, Brazil) and chloroform. The samples were vigorously shaken for **3**  Additional file 3: Table S3. Primers used for RT-qPCR in the spinal cord

Genes (6): BDNF GDNF HGF HPRT1 IL10 GAPDH
Column: 13287_2021_2315_MOESM1_ESM.docx-0-Gene
Caption: USA, RNA-free water, and canine primers (Thermo Fisher Scientific, São Paulo, Brazil) (Additional file **1**)  Additional file 1: Table S1. Primers used for RT-qPCR in canine AdMSCs

Paper: PMC8164252
